Source: Rummagene, which extracts columns of genes from supplementary tables. Genes are given as human symbols even where the study used another organism, and not in the table's order.

Genes (33): ACTN4, ARHGAP45, ASCC3, ATR, BCL2A1, CDK12, CDK4, CLPP, CSNK1A1, CTNNB1, EEF2, EFTUD2, FNDC3B, GAPDH, GAS7, GPNMB, HAUS3, HHAT, HMHB1, HSPA1B, INTS1, LPGAT1, MATN2, ME1, MYO1B, NFYC, OS9, PLEKHM2, PPP1R3B, PRDX5, SIRT2, TRAPPC1, UBR4
Column: 12920_2019_611_MOESM8_ESM.xlsx-Suppl_table_3-Gene
Caption: pipeline was able to identify candidates that have been previously reported as eliciting spontaneous CD**8**  Additional file 8 Confirmation Status with Gold Standard Data Set. The protein changes described in van Buuren et al. ([38]) and Fritsch et al. ([37]) have been mapped to the ENSEMBL protein set and neo-epitopes have been computed using our standard pipeline. 26 of these epitopes are exactly recovered by the pipeline, for one of them the pipeline predicts a strong binder for a shorter peptide, and 5 of them are predicted to be weakly binding. Column 7 to 10 are copied from ([37]) and ([38])

Paper: PMC6882202
